Paper: PMC9067344
Gene lists read by software from the paper's tables and supplementary files (Rummagene). Names were converted to human gene symbols, whatever the organism studied; row order is not kept.

Column: 41398_2022_1944_MOESM2_ESM.docx-3-Gene_symbol
Caption: 29 unaffected controls from the NCBI short read archive database (https://www.ncbi.nlm.nih.gov/sra) as describe previously [**1**]  Supplementary Tables
Genes (18): AKT3, ATP6V1A, ATP6V1B2, ATP6V1D, CAB39L, EIF4E, EIF4EBP1, PDPK1, PIK3CB, PIK3R1, PRKAA2, PRKCB, RHEB, RPS6, RPS6KA3, RRAGA, STK11, ULK3

Column: 41398_2022_1944_MOESM2_ESM.docx-7-Gene_Symbol
Caption: 29 unaffected controls from the NCBI short read archive database (https://www.ncbi.nlm.nih.gov/sra) as describe previously [**1**]  Supplementary Tables
Genes (19): AKT3, ATP6V1A, ATP6V1B2, ATP6V1C1, ATP6V1D, ATP6V1G2, BRAF, EIF4B, EIF4E, KRAS, LAMTOR3, MAP2K1, PIK3R1, PRKCB, RRAGA, RRAGC, SESN2, WNT4, WNT5B

Column: 41398_2022_1944_MOESM2_ESM.docx-12-Gene_symbol
Caption: 29 unaffected controls from the NCBI short read archive database (https://www.ncbi.nlm.nih.gov/sra) as describe previously [**1**]  Supplementary Tables
Genes (11): AKT3, ATP6V1A, ATP6V1B2, ATP6V1D, CAB39L, EIF4E, EIF4EBP1, PIK3CB, RHEB, RPS6KA3, RRAGA
